Gene lists read by software from the paper's tables and supplementary files (Rummagene). Names were converted to human gene symbols, whatever the organism studied; row order is not kept.

Genes (16): STAT3, CASP3, PPARG, TLR4, VCAM1, NOS3, PTGS2, SIRT1, ICAM1, SERPINE1, IL6, CCND1, AKT1, ACE, MAPK1, TNF
Column: Table2.DOCX-0-Gene_name

Genes (15): CCR5, SELP, AR, PIK3R1, CASP8, NLRP3, HMOX1, DPP4, FLT1, GCG, REN, NR3C1, RELA, JAK1, ACE2
Column: Table2.DOCX-0-Gene_name_1

Paper: PMC11371614
